Paper: PMC7111522 (part 3 of 3)
Source: Rummagene, which extracts columns of genes from supplementary tables. Genes are given as human symbols even where the study used another organism, and not in the table's order.

Column: supp_gr.251405.119_Supplemental_Table_S2.xlsx-S2B_gene_lists-Unnamed_2
Caption: Supplemental Material
Genes (143): ATP5F1E UBL5 ATP5ME ATP5MK RPL41 COX6C RPL11 LAPTM4A RPL24 RPL7 RPL36AL RPL38 ENO1 RPL26 H2BC13 RPL34 CSRP2 NPM1 HSP90AA1 RPL23A BLOC1S2 PFKFB3 RPS27 RPS20 RPS24 UBB IFT57 RPS7 EEF1B2 B2M RPS15A H2AC6 MRPL51 POMP RPS17 HSPA5 OSTC RPL12 RPS18 RPL27 NME7 H2AZ1 RPS6 AMOTL2 MYL6 EIF3M ABRACL PRSS23 SERF2 PCSK5 CNN3 RPS19 LSM3 IGFBP2 TXN RPS27A H2BC9 TCEAL9 COX7C COX7A2 RPL29 RPL9 H2BC5 BUD31 HSPE1 PRDX1 MDM2 RPL37 NDUFB2 COX7B CACYBP RPS13 SNRPD2 XBP1 RPS12 KRT8 SEM1 RPS29 SF3B6 GPX1 RPS25 ATP5MJ NDUFS5 LIN28A PLK2 CCNB1 RPS14 H4C3 RPL22L1 MLF1 RPS3A RPL35 HMGB2 NDUFA6 AJUBA CNTN6 SLIRP TPT1 RPL21 NOP10 RPL10A RPL30 H2AC17 IGDCC3 SNRPE UQCRH MYL12A UQCRB H2AC21 RPL31 C12orf57 SRP14 USP44 TOMM6 RPL37A ATP5PD MRPL13 CKS2 RPL35A GPX8 GJA1 RPS11 RPS9 RPL27A FGFR3 RPL23 MRPL32 H3C6 TMEM14C H1-4 H4C5 CWC15 PSMA3 COMMD6 RPS21 SOD1 COXFA4 NACA PFDN5 CCT5 RPS27L CHLSN SNRPG

Column: supp_gr.251405.119_Supplemental_Table_S2.xlsx-S2B_gene_lists-Unnamed_3
Caption: Supplemental Material
Genes (108): HK2 SHD RNF150 ZNF536 VEGFA MPP2 RFX4 SCD MAGEL2 LGALS8 HPCAL4 FLRT3 KIF5A CELF3 PRKACB KLF12 MAPT PTPRO JUN NSG2 ZSWIM5 NRP1 GPC2 NEXMIF SCN3A MAP2 GNAO1 CLVS2 EPHA3 DLL3 AK4 NCAM1 RHPN1 COL22A1 THSD7A AKAP6 REEP1 ADGRV1 SSH2 PCDHGB4 SMARCC2 ARX INA DCX GRIA2 PLCB1 DYNC1H1 NRBP2 STC1 MEGF10 MSL1 PLOD2 RTN1 KIAA1549L C14orf132 FMR1 ALDOA KCNH8 SOX9 KIF21B XKR4 PCDH9 PKM OBSL1 MAP1B RASAL2 EEF1A2 GAP43 TTYH1 ENO2 LHX8 NAV3 ATP1A3 FSIP2 TNKS PARP6 L1CAM SLC4A8 NDRG4 CPXM1 NALCN NKAIN3 CSRNP3 KIF5C FOXP2 CCNI MYT1 NRXN1 LSAMP DCC PAM PRKDC NRXN3 GAD2 ADD2 UNC80 NREP SPON1 AMER2 FEZF2 ST8SIA3 SBF2 STMN2 SMC1A CS NRXN2 GPI TSPOAP1

Column: supp_gr.251405.119_Supplemental_Table_S2.xlsx-S2B_gene_lists-Unnamed_5
Caption: Supplemental Material
Genes (5): SEMA3E P2RY1 LRRTM2 FAR2 TTN

Column: supp_gr.251405.119_Supplemental_Table_S2.xlsx-S2B_gene_lists-Unnamed_6
Caption: Supplemental Material
Genes (13): ID4 PRTG NAP1L1 RBM3 RPS4X ITGB1 HMGCS1 RPL26 CDH6 UQCRB GAPDH RPL11 H1-4

Column: supp_gr.251405.119_Supplemental_Table_S2.xlsx-S2B_gene_lists-Unnamed_7
Caption: Supplemental Material
Genes (40): PTP4A1 PCDH17 NRCAM NISCH CELF3 PACS2 SBF1 TXNIP NEFL ADGRL1 MT-ND1 PRRC2A APC2 SYT13 EPHB2 TLE5 BAZ2B ARRDC3 MT-ND4L TRIM28 SHTN1 CLIP2 TUBB2A GRIK3 MAP7D1 RALGDS PTPRF PLXNA1 ZNF33A MAP1LC3B KIF21B WDR6 SON FASN NEFM DLG4 SYT4 FADS2 MT-ND5 KIF3C

Column: supp_gr.251405.119_Supplemental_Table_S5.xlsx-S5C_TFs_enriched_in_DEGs-Unnamed_2
Caption: Supplemental Material
Genes (308): FOXF2 HSF4 JUNB PPARD BATF3 FOXD4L6 PAX6 CREB3L2 LHX9 ERG SP100 MXI1 RUNX2 POU2F3 BRCA1 DDB1 CTNNB1 FOSL1 GBX2 POU3F1 BOLA2 SHOX FOXA1 ZNF420 CAVIN1 SGSH HOXA4 CREB1 LHX6 SPDEF SOX15 TAF9 TBPL2 BARX1 POU5F2 FOXN2 FOXD4L5 BARHL1 GABPA RFX2 ETS2 GATA6 ATF7 DUX4 HOXC5 FOXI2 FOXB2 SNRPB ACVR1 HES2 NR3C1 HOXC8 FOXJ3 GATA3 ELF4 LHX8 ELOB ATF6 H2BC15 POU5F1 DDIT3 OAZ1 HIF1A PGR HMX1 ATF2 DBP GTF2A2 ATF1 PBX4 FOXC1 JDP2 CREB3 PTTG1 H1-4 PRDM16 HOXA13 TBX19 GLI2 POU2F2 BARX2 NFYA NR4A1 PROX1 CREBL2 COPS5 PAX2 POLR2H ETV1 ELK1 ETV5 NKX2-1 NR3C2 BARHL2 SREBF2 HSFY1 HES4 PBX2 DUXA POU2F1 NR1H3 NOBOX ELK3 H2BC9 BATF YWHAZ ERF BANF1 SOX30 NANOGP8 POU3F4 HAND1 HOXA6 NR2C2 HOXA9 POU6F2 RUNX3 FOXF1 LIN54 FOXI1 PTRHD1 HOXD8 NR4A3 IRX5 GATA5 FOXJ2 HEY1 ARNT HOXC9 SRF ARX SOX12 IRX2 TP53 NKX2-6 E2F6 FOXD4L1 MECOM ELF2 UBLCP1 TBXT IRX4 BTF3 TRIM28 PBX1 JUND RPA2 H2BC5 POLR1H SIX6 FOXD4L3 POLR2L SPI1 E4F1 PAX7 CHD2 NR4A2 TP73 FOSB NFYB STAT1 BMAL1 ARNT2 POU1F1 FOXS1 HOXC13 ETV7 IRX1 HOXA5 TLX2 FOXL2 XBP1 PBX3 HOXB6 HLF HOXB9 PFKFB1 IRX3 FOXD3 CREB3L4 NFE2L2 HES1 SP8 NANOG HOXB8 DIP2C NR2C1 TOP2B ETV3 SUPT4H1 HSF2 CHD4 AP5Z1 POU5F1B PHF5A E2F4 FOXD2 GBX1 SBF2 NKX2-5 ETV4 POLR2K FOXD1 ELF1 NUDT5 ATF5 TF POLR2I H1-2 UNCX IRF9 HNF4G HOXB13 FOXQ1 HOXD9 FOXB1 HMX2 POLR2F ZNHIT3 AR HOXD13 NKX2-4 ZBTB33 FLI1 GRHL1 ELF5 HOXA7 FOXA3 GATA2 IRF3 CREB3L1 NKX2-8 YWHAQ HEY2 HOXD4 HEYL FOXD4 ISX CREM NTPCR ZNF683 HOXC6 GATA1 HIC1 HSF1 FOXK1 NKX2-2 EDF1 IRX6 BPTF ZNF628 GMEB1 BSX ISL1 ETS1 ISL2 ELK4 CDKN3 EHF FOXJ1 POLR2J SHOX2 ATF3 FOXE3 HOXB5 CREB5 FOXG1 HOXB7 FOXK2 FOXE1 FOXL1 PRRX2 HES5 NKX2-3 IRF8 FOXA2 ETV6 EN2 SOX5 CEBPZ EN1 SOX1 RUNX1 MAPK1 ELF3 HINFP JUN ETV2 GATA4 E2F1 HOXB4 TAF1 FOXC2 POU3F3 POU3F2 SNRPD1 FOSL2 PHPT1 ATF6B FOS H1-5 CREB3L3 MTF1 GMEB2 FEV SLA2 FOXD4L4 RFXANK

Column: supp_gr.251405.119_Supplemental_Table_S5.xlsx-S5C_TFs_enriched_in_DEGs-Unnamed_10
Caption: Supplemental Material
Genes (142): CREB3L2 ATF6 POU5F1 NKX2-1 NFE2L1 YWHAZ PTPRO POLR2G EPHA5 ETV2 GABPA OAZ1 POU3F4 ELK1 YWHAQ ALPL GTF2A2 TFE3 ETS1 ZNHIT3 NKX2-6 DBP BATF3 ESX1 ERG JUN MYT1 ARNT2 ID2 PQBP1 PHF5A HSFY1 TBR1 GMEB2 GBX1 POU5F1B ST18 BARHL2 BARHL1 TF JDP2 NONO ZNF615 JUND CTNNB1 ELF2 NKX2-4 POLR2H NKX2-2 POLR1H NKX2-5 PTPN11 NFYB TAF12 ATF6B HHEX MAPK1 MYT1L CREB5 KALRN LCMT1 CREB3 PPFIA2 ZNF25 DDB1 MED6 FEV POU3F2 TRIM25 BTF3 TTBK1 SOX1 ZBTB20 C1D EDF1 ELOB POLR2I HSF2 CHD2 ZFP42 FOXN2 ETV3 LHX6 SMPD3 HAND1 FERD3L CREB3L1 POU3F1 POU2F1 BARX1 DRAP1 ATF1 ETV5 POLR2J JUNB HLF NKX2-3 ATF3 BANF1 ERCC2 ETV7 DLG1 POU2F3 PTPMT1 PHACTR3 ATF7 BATF ELK4 SET DAXX NKX2-8 PDK1 ETV4 CHD4 ATF2 EHF ETS2 PHPT1 POU3F3 POLR2L DLX3 ZNF540 FLI1 PTRHD1 CREM TAF1 TRIM28 ETV1 DLX1 DCLK2 PAK3 HSF4 ETV6 SOX2 CREB1 POU2F2 POLR2K ERF SUPT4H1 ELK3 MITF E4F1

Column: supp_gr.251405.119_Supplemental_Table_S5.xlsx-S5C_TFs_enriched_in_DEGs-Unnamed_14
Caption: Supplemental Material
Genes (9): PLPPR1 SIRT2 POU3F2 DUXA STYX TF BTF3 PTPN23 HERPUD1
